Paper: PMC11662714
Gene lists read by software from the paper's tables and supplementary files (Rummagene). Names were converted to human gene symbols, whatever the organism studied; row order is not kept.

Column: 12967_2024_5929_MOESM1_ESM.docx-2-Gene_name
Genes (25): APC ASH1L CHD7 CHD8 CSPG4 CXCL12 ENG FGF2 GALC ID1 ID2 ID3 ID4 IGF1 IL1B IL6 MAPK12 NFATC3 NT5E SLC1A3 SOX5 SOX6 TNF VCAN ZEB2
